Paper: PMC4617184
Source: Rummagene, which extracts columns of genes from supplementary tables. Genes are given as human symbols even where the study used another organism, and not in the table's order.

Column: 13073_2015_229_MOESM1_ESM.xlsx-AdditionalFile1-Associated_Gene_Name
Genes (342): ABCC3 ACP2 ACSL4 ACSM3 ADAMTS12 ADCY5 ADCY7 ADGRL1 AFAP1L1 AFF2 AGO2 AIF1 AJUBA ANKAR APOBR AQP11 ARAP3 ARHGAP26 ARHGEF15 ARMH4 ARPC1A ARPP19 ATP6AP2 ATP6V1D B4GALT7 BACE2 BAG3 BCL2A1 BEX3 BMI1 BNIPL C12orf57 C16orf54 C19orf38 C1QA C1QC C3AR1 CADM4 CALCOCO2 CARMIL3 CASD1 CASP1 CCDC120 CCDC14 CCDC88B CCR1 CCR5 CD14 CD164 CD22 CD300C CD37 CD48 CD53 CD86 CDC42BPG CDC42EP1 CDC42EP4 CFAP161 CFP CHST13 CMTM8 CNTFR COPZ2 CORO1A CPTP CPXM2 CRACR2B CREG1 CSF1R CSF3R CSGALNACT1 CTNNB1 CTSA CTSB CTSD CTSH CTSK CTSS CYBB CYGB CYSLTR1 CYTH4 DAB1 DALRD3 DCP2 DDIT4L DMP1 DNAJC4 DNAJC7 DNASE1L2 DNASE2 DOK2 DVL2 EDA EDRF1 EFCC1 EFNA1 ELAPOR2 EML5 ENPP1 ENTPD3 EPHA2 EPHB4 EPS8L1 ERLIN2 EVI2B FAU FCER1G FERMT3 FGD4 FLRT3 FNBP1L FSCN2 FUCA1 FUT1 FUT8 FYB1 GAB2 GDPD3 GFRA2 GFRA3 GIMAP1 GIMAP4 GIMAP6 GLI4 GLIS2 GMFG GNB3 GNG10 GPR156 GRIA4 GRIPAP1 GSPT2 GTF2I GUCY1B1 H2AZ2 HEY1 HMMR HSD11B1 HSD11B1L IGFBP5 IGSF1 IGSF6 IL11RA IL17RE IL2RG INTS6L ITGA4 ITGAL ITGB2 ITGB4 ITIH3 JAK3 KANK3 KAZALD1 KCNAB3 KHDC4 KLHDC8B LAMB1 LAMB3 LAPTM5 LCP1 LCP2 LDB2 LGMN LONRF1 LOXL2 LPAR6 LPCAT3 LPXN LRRC24 LTBP2 LY9 LYN LYZ MALT1 MAML3 MAMSTR MAP4K1 MAPK12 MFGE8 MLEC MMP11 MORN2 MRPS26 MS4A4A MS4A7 MSN MSR1 MTMR1 MYH3 MYL6 MYO1F NALF2 NFE2L3 NGFR NKG7 NLRP3 NME3 NOS3 NPC1 NTN1 OTULINL OXNAD1 PADI2 PEMT PHGDH PIGO PIK3AP1 PIK3R5 PLCB2 PLCG1 PLEK PLEKHA7 PLIN4 PLOD2 PLOD3 POLD2 PRUNE2 PTK7 PTPN6 PTPRC PTPRCAP PTPRM PTPRO RAC2 RASIP1 RBMX RFLNA RNASEK ROM1 RPA3 RPL11 RPL12 RPL13A RPL24 RPL34 RPL36 RPL37 RPL37A RPL4 RPS10 RPS12 RPS15 RPS17 RPS18 RPS21 RPS25 RPS27A RPS28 RPS5 RPS7 RPS8 RREB1 RYR2 S100A10 SALL2 SAMHD1 SASH3 SCARF2 SCIMP SCIN SDK1 SELPLG SEMA6A SERTAD4 SETD3 SGSM1 SH2D3C SLC1A5 SLC22A3 SLC29A3 SLC39A8 SLC44A2 SLC60A1 SLC6A4 SLC9A8 SNCAIP SNX10 SNX16 SPI1 SPINDOC SPNS2 SPP1 SRCIN1 SRSF3 ST6GALNAC2 SYAP1 SYT15 TAOK2 TAS1R3 TBXAS1 TDRD10 TENM3 TFEC THBD TLE2 TLR7 TM2D2 TMCC2 TMCO1 TMEM44 TMEM98 TMOD4 TNIP1 TP53I13 TRAPPC11 TRAPPC5 TRIM13 TRIP6 TSHZ2 TSPYL2 TUBE1 UGP2 UQCC1 USHBP1 USP11 VAT1L VAV1 VCAM1 VIPR2 VSTM4 WASF2 WSCD1 XPO4 XRCC3 YDJC ZC4H2 ZDHHC9 ZFP62 ZFTRAF1 ZNF263 ZNF268 ZNF346 ZNF496 ZNF502 ZNF606 ZNF660 ZNF71 ZNF713 ZNF768

Column: 13073_2015_229_MOESM2_ESM.xlsx-cis-eQTL_FDR0_05-Associated_Gene_Name
Genes (711): AARS2 ABCA4 ABCA5 ABHD11 ABHD12B ABLIM2 ACAD8 ACADL ACADVL ACBD6 ACE ACE2 ACKR3 ACOX1 ACTMAP ACTR1B ADAM33 ADAMTS1 ADAP2 ADCY10 ADCY6 ADGRF5 ADPRH AFAP1 AFAP1L1 AGA AIFM2 AKNAD1 ALDH1L2 ALDH2 ALDH5A1 ALDH7A1 ALG2 ALG6 ALKBH2 ALKBH8 AMACR AMIGO2 AMOTL1 ANGPT4 ANO10 ANP32B ANXA11 ANXA4 ANXA5 AOC2 AP5Z1 APAF1 APBB3 APIP ARF6 ARHGAP24 ARHGAP27 ARHGEF28 ARL10 ARL2 ARL2BP ARL6 ARSG ARSJ ASB13 ATP10D ATP5MJ ATP6V0D1 AURKB AZGP1 BBS4 BCDIN3D BDP1 BKGD BLOC1S5 BMAL2 BMPR1A BMX BNIP3L BOK BORA BPNT1 BPNT2 BRD2 BSCL2 BSDC1 BST1 BTG3 C22orf39 C2CD2 C2CD3 C9orf78 CA2 CACUL1 CADM1 CASP10 CAVIN3 CBR1 CBR3 CCDC138 CCDC149 CCDC30 CCDC82 CCNT1 CD47 CD82 CDC25B CDCA2 CDK20 CDK3 CDO1 CEACAM16 CEP164 CEP89 CFAP126 CFAP161 CFAP20 CFAP96 CFH CFI CHCHD2 CHD1L CHL1 CHPT1 CHST10 CHST13 CHURC1-FNTB CIAO3 CIC CINP CLIC5 CNDP2 CNIH3 CNTN3 COA3 COMMD10 COPS3 COPS8 CORO2A COX7C CPNE9 CPT1A CR2 CRACR2B CRAT CRBN CRLS1 CS CT55 CTSA CTSC CUL9 CWC15 CXCL16 CXorf38 CYBC1 CYRIB CYSTM1 CYTH1 DARS2 DBI DCAKD DCLK3 DCLRE1B DCPS DDAH1 DDO DEF8 DGUOK DHCR24 DHCR7 DHDH DHPS DIP2B DKK3 DLG1 DMTF1 DNAJC10 DNAJC12 DNAJC15 DNAJC25 DNASE1 DNPEP DPY30 DPYD DRAM2 DRC4 DSE DTD2 E2F5 EBF4 EBPL ECHDC2 ECHDC3 ECI2 EDA EDEM2 EFNA1 EIF2B1 EIF3D EIF3H EIPR1 ELMO2 ELMO3 EML5 ENPP1 EOGT EPB41L3 ERBIN ERCC3 ERGIC1 ERMARD ERMP1 ESD ETFA EXOC2 EXT2 F2R F2RL2 FAM149A FAM180B FAM204A FAM20B FAM3A FAM76B FAM89A FAM91A1 FANCD2 FANCE FBXL4 FBXO48 FBXO7 FBXW8 FDXACB1 FER FGL2 FHIP2B FKBP14 FLOT2 FMO1 FMO3 FOLH1 FOLR2 FOXRED1 FRAS1 FUCA2 FUT1 GALK2 GALNT11 GALNTL5 GAPDH GAPDHS GBA1 GEMIN5 GFOD1 GGA1 GGA3 GGT5 GGTA1 GINS3 GLI4 GLIPR1 GLRX GM2A GMPR GMPR2 GNA12 GNA14 GPD1L GPRASP2 GRAMD1A GRHL3 GRK5 GRPEL2 GSTM3 GTF2H3 GTF2H5 GUCY1A1 HACD2 HACL1 HEBP2 HES6 HEXB HFM1 HGSNAT HHIPL2 HINT2 HINT3 HIP1 HPF1 HPS4 HSD17B4 HSF4 HSPA12A HTATIP2 ICE2 IDS IFT54 IFT81 IGHMBP2 IGSF6 IKBKG IMMP2L INVS IQSEC2 IRAK1BP1 ISOC1 ITM2B ITPA ITPR3 JAGN1 JMJD4 KATNA1 KDM8 KEL KIF13B KIT KLB KLHDC4 KLHL42 KRR1 KRTCAP2 KTI12 KXD1 LAMB1 LAMB3 LAMTOR1 LAT2 LGALS12 LGALS8 LHPP LITAF LPCAT2 LPCAT4 LRRC27 LRRC75A LSG1 LYZ MAGI3 MAP2K2 MAP2K4 MAP3K1 MAP3K15 MAP3K4 MAPKAPK3 MAPT MAST2 MAT2B MCM3AP MCM8 MCM9 MDFI ME3 MED13L METTL27 MFSD11 MGLL MGME1 MIB2 MIIP MLXIP MLXIPL MMADHC MMS19 MOV10 MPC2 MPST MPV17L2 MPZL1 MRI1 MRM1 MROH1 MRPL10 MRPL14 MRPL17 MRPL32 MRPL47 MRPL48 MRPS10 MRPS31 MRS2 MSRA MSRB2 MTERF2 MTFMT MTMR3 MTMR7 MTNAP1 MTRFR MTSS1 MTSS2 MUL1 MUTYH MVP MYD88 MYH3 MYH7B MYL6 MYO7A NAALAD2 NABP1 NAGK NALF2 NANOS1 NAP1L5 NCBP1 NCOA4 NDUFAF6 NDUFV3 NEIL1 NEIL2 NEK1 NEK3 NFE2L2 NGFR NHEJ1 NISCH NIT2 NME6 NME7 NOL3 NOM1 NPHP4 NQO2 NRIP3 NRSN1 NT5DC1 NTM NTN5 NUDCD2 NUDT19 NUDT9 NUFIP2 NUMA1 NUP205 NUP43 OCIAD2 OFD1 OGFRL1 OLFML3 OLR1 OPTN OSMR OXNAD1 OXSM OXSR1 P2RX4 P3H1 PAAF1 PACRGL PACS1 PAK1IP1 PAM PARVG PCBD1 PCMT1 PCYOX1L PDCL3 PDHA1 PDHB PDLIM5 PELI3 PENK PEX19 PEX6 PFAS PHYHD1 PIGL PIH1D2 PIK3C2G PITRM1 PKIA PLLP PLS3 PMVK PNO1 POLR2I POLR3D POLR3G POLR3GL POLR3H POMGNT1 PON3 POU2AF3 PPAT PPEF1 PPFIBP1 PPIG PPM1J PPP1R11 PPP1R13B PPP6C PRCP PRDX1 PRKAR1A PROM1 PRPS2 PRRG1 PRRT2 PTDSS1 PTGES3 PTPMT1 PTPRK PTPRN PTS PUSL1 PWP1 PYCARD PYURF QDPR RAB11A RAB13 RAB3GAP1 RABGGTA RAD1 RAMP3 RANBP17 RANBP9 RBBP7 RBM8A RCC1L RCN2 REEP5 REPS2 RERG RFLNB RGS22 RHBDL2 RHOBTB3 RILP RIN2 RIT1 RITA1 RNF185 RNF20 RNF5 RPL31 RPS21 RPS27A RPS6KA2 RPUSD1 RRP15 RRP8 RTL6 RTRAF RUSC1 S100A1 SARM1 SCARA3 SCML1 SCO1 SCP2 SCRN2 SCUBE2 SDCBP2 SDHC SDR39U1 SELENBP1 SELENON SERPINB1 SESN1 SFRP1 SGCE SGSM1 SH3BGR SKIC2 SLA SLC18A1 SLC25A24 SLC25A26 SLC25A32 SLC25A33 SLC26A2 SLC27A1 SLC27A6 SLC2A8 SLC30A2 SLC35F6 SLC37A4 SLC38A1 SLC45A2 SLC66A1 SLC8B1 SLIT2 SLIT3 SMPDL3B SNCG SNRNP35 SNRNP70 SNTA1 SNU13 SNUPN SOCS4 SOD1 SORT1 SOX13 SPC25 SPIDR SPRY1 SRP19 STAU1 STEAP3 STK24 STOML3 SUCLA2 SUMF2 SUPT20H SYDE2 SYNC TAPT1 TARS2 TBC1D13 TBC1D7 TBXAS1 TCP11L1 TCTN2 TEN1 TENT5C TESC TGM6 THNSL1 TIMELESS TIMM22 TLCD3A TMEFF2 TMEM106C TMEM184B TMEM243 TMEM254 TMEM260 TMEM53 TMEM54 TMEM8B TMOD1 TNFRSF17 TNPO1 TOMM6 TONSL TP53I3 TPGS2 TPST2 TRAPPC9 TRIM66 TRUB1 TSPAN6 TSPYL4 TSSK4 TTC12 TTC19 TTC21A TTC39A TTI1 TTL TTLL1 TUBA1C TUBA4A TUBB2B TXNDC12 TXNDC15 TXNRD3 UBB UBE2D2 UBE2Q1 UBE2Z UBE3C ULK2 UMPS UQCRH USP24 USP33 USP36 USP46 UVRAG VAMP4 VAMP8 VARS2 VPS26A VPS33A VPS39 WASF3 WDR19 WDR3 WDR35 WDR83 XPNPEP1 YAE1 YIPF1 YWHAB ZBED11 ZBTB12 ZC3H14 ZC3HAV1L ZCCHC14 ZDBF2 ZDHHC20 ZFP30 ZFP69B ZFYVE21 ZKSCAN5 ZMYND15 ZNF133 ZNF22 ZNF268 ZNF318 ZNF333 ZNF354A ZNF385D ZNF396 ZNF511 ZNF564 ZNF622 ZNF664 ZNF706 ZNF717 ZSCAN20

Column: 13073_2015_229_MOESM2_ESM.xlsx-trans-eQTL_FDR0_05-Associated_Gene_Name
Genes (38): ABHD12B AFAP1L1 ARL10 ARL6 C22orf39 CIAO3 DCPS EIF2B1 EPB41L3 FGL2 GBA1 GFRA3 GLRX5 HEXB HFM1 IMMP2L KIT MRI1 MYH3 PENK PITRM1 PPP1R11 RGS22 RHBDL2 RNF185 RPL31 SCP2 SDAD1 SFRP1 SKIC2 SLC27A1 TMEM260 UBE2Z VARS2 VPS33A VPS39 WDR83 XPNPEP1
